Paper: PMC11995601
Gene lists read by software from the paper's tables and supplementary files (Rummagene). Names were converted to human gene symbols, whatever the organism studied; row order is not kept.

Column: 13690_2025_1592_MOESM1_ESM.pdf-15-Unnamed_0
Genes (5): C3, C4A, C5, C6, C7
